Paper: PMC8551071
Source: Rummagene, which extracts columns of genes from supplementary tables. Genes are given as human symbols even where the study used another organism, and not in the table's order.

Column: main.nxml--Gene
Caption: RPS13IL18R1TLR2TPST1CXCR4
Genes (5): IL18R1 TPST1 RPS13 CXCR4 TLR2

Column: mmc2.xlsx-Relapse-Day_versus_Night_in_Relapse
Caption: significantly up- and down-regulated at night, respectively (Figures 3A and 3B; Tables S2 and **S3**)  Table S3. DEGs between day and night in Relapse and Remission, respectively, related to Figure 3
Genes (1801): GSS CD101 STXBP5 SLC25A13 SEPHS1 UROS TG ACVR2A ZNF277 UBE2C EEF1A1 COXFA4 TSPAN4 ITPK1 SLC38A1 CHST7 DICER1 COMMD9 SLC11A2 GNA13 PHF14 PGCKA1 CPVL THTPA POU2F2 GPR183 CD4 KAZN DPP7 SPTSSA KIR2DL3 KLF9 CAMSAP2 CSRP1 QPCT CNTLN TRIM25 AAMP ALOX15 TTC5 GATB CD44 RRAS DTWD1 CCT3 QDPR TRIT1 COMMD1 OR2W3 PPM1H PTPN12 NUBP1 ZNF90 COL26A1 PHPT1 STARD7 METTL2A NAT9 PRKAR2B TTYH2 JADE1 BAG3 CREB5 AARS2 TXK RPS4Y1 ALAS2 GPSM2 TPMT IRAK3 ALDH2 CDK5RAP1 SETMAR RAB36 EI24 CNTNAP3 RFK MAK FBXL13 NHLRC2 XXYLT1 RPL18A RICTOR HNMT SH3BGRL2 TCN2 ADAM15 NUDT2 TRPM6 ADSL NUDT14 RPL18 TIMM13 PEPD DCUN1D1 SIGLEC8 SNTB2 TAF6L CES1 APRT COL8A2 TXNIP LDHD TMCC3 PLCB1 CLEC4F RSPH14 NBN COPG2 ZNF682 FAM171A1 CD1A ZNF148 ATXN1 SLC35E3 CD300C SYNJ2BP HDHD5 OSTC PCNX1 ECI1 ROGDI CRADD SPNS1 ACAA2 C3 CTSL RNF144B HDAC4 SRPK2 RPS16 BASP1 DDX54 PCCA CDKL5 MAP1LC3B JHY ARV1 MPO GTPBP4 PHYH THAP7 TRAPPC2L PIP4P2 TMOD1 MAPKAPK2 MRPS33 PLXND1 ADCK1 PER1 DBP TPST1 RPL35 CENPN EEFSEC IL10RA EBNA1BP2 HDAC8 IFT140 KCNE5 ARMH1 CD1C ZNF608 ADCK5 FDX1 FAM20C YIF1A PLBD2 EHD4 SOFU1 VENTX STX8 VWCE MED9 IL15 ADAM17 KEL SLC15A4 BCL6 TRIM10 HLA-DQA2 ATPAF2 FRY LRRN1 PCMTD1 SNRNP40 TNFSF15 PRDX1 AARS1 CCNJL APH1B PEAK3 PRR3 SELPLG KCNC3 GNAQ CNEP1R1 TSPAN2 MTMR3 TUBA4A NCEH1 NF1 ERBB2 MRPS7 DYNC1I2 GALNT6 EPS8 OGFOD3 CREG1 LSM4 TRNP1 METTL8 C1orf159 ARK2N PRSS33 PACC1 BYSL RBIS CCDC149 WDR74 ARHGAP22 P2RY6 ANXA2 DISP2 DNPEP TMEM144 MECR SND1 VIPR1 AP1S2 PINX1 EIF3F ASB13 SLC5A6 SPTLC2 METTL1 TSEN15 URGCP SCAMP5 NOXA1 LRRC58 OSGIN2 TRMT61A FZD1 TMEM147 SPATA20 SRP68 RIMKLB NLRP6 PRDM8 KIR3DL1 ALDH1A1 ZDHHC16 SAP30 DNAH17 CXCL5 IDI1 AIFM1 FN3KRP SLC25A35 CREBBP RNF175 PALLD TBC1D1 AGO4 ZNF703 CD83 PHETA2 GFER NOB1 CYFIP1 CMTM1 SNX5 EXOSC7 KATNBL1 PEA15 PKN2 FOXP4 SHMT2 NSUN7 NME2 USE1 RPS6KA1 MMP14 FCN1 NFKBIA TRIM46 NUP62 ERGIC1 FAR2 S1PR3 IGF1R SLC66A3 TCEA3 RFX2 ZNF500 POLE4 DUSP7 PLA2G15 ARHGAP31 PROS1 CLIC3 RHNO1 HLX SUMO3 SLC31A2 CDK5R1 ADA2 EPHB2 TM6SF1 PPP4R2 ZNF507 MYOF TGFBR2 CCDC17 PSEN2 TMTC2 JOSD2 ANKRD28 SELENOW ADARB2 TSC22D3 GIMAP7 OLAH PHLDB3 MRRF GGA2 GRIN2D DHTKD1 CYBRD1 DACH1 GRWD1 TMEM102 FARS2 FKBP5 TEX2 DNAJC18 KLF4 CFAP58 MAGEH1 NAV1 CHCHD10 NIBAN1 RUSC2 EXOC6 FNDC3B RTN1 NOG NT5C3B AXIN2 THG1L TMEM43 PCSK5 NAGPA ZNF205 FASTKD2 KDM2B NIF3L1 CKB PPM1J ERV3-1 C1orf21 GPR162 CRTAP SLC43A3 TBL2 ZNF107 MGAM SDC2 HIBADH BAIAP3 NOL3 IFNGR1 STX18 RPS23 STX3 RPL8 WLS NSUN4 RPS18 EPB42 RPL22 SPATA32 TMLHE DYRK4 MRPL58 MICAL2 MERTK DOK2 PDGFD SAMSN1 NCK2 CALHM6 SPRY1 ZNF250 LY6G6F PHC2 MRPL20 SEC61A2 SNRNP25 GCH1 KCTD6 ME1 OAF CYTIP MRPL24 EPB41L3 ALG3 RPL34 RAB44 TIMM9 TRPM4 ZMYM3 SERPINB2 CD93 RPL36 TTC39C PTGIR DNAJC30 OLIG1 PC RPS6 MRM2 ZNF429 MTARC1 IL17RC RB1CC1 USF3 QKI IL13RA1 PIGZ PLA2G4A SRBD1 MT1F CPAMD8 CHST11 PAAF1 EIF3G YPEL1 TP53INP2 RPS6KA4 TOMM40 BTBD19 PTGDR RPL10 PLD3 ANGPT1 RARG CYP4F3 PPP3R1 RRP1 EIF2D AIM2 HMGA1 MRPS18B ALDH4A1 RPS27L GABRR2 BANF1 INHBB HCFC1R1 ADGRE2 NDUFA12 AMER1 STS LYZ HBA1 KCNH7 SLC22A15 DDX60L UBASH3A KLLN FZD2 PDIK1L CFAP92 KCNK6 SEC14L1 KLF6 DUSP3 ANTKMT SLC18B1 TOGARAM2 PHTF1 PRLR SLC25A26 LYNX1 TRMT1 TANGO6 H2AC15 NIN OCRL MBNL1 EGLN1 QTRT1 GSTP1 RETN TNFAIP3 XYLT1 P2RY2 ZNF486 PLD2 ANO8 GOLM1 HAUS4 CATSPER1 MGST3 IQSEC2 RPL6 TMEM91 CCNA1 SLC29A1 MRPL54 RPL13 ERP29 RPS3 MRPL4 CD300LB RNASE6 EXTL3 IBTK TRAF4 KCNE1 OSBPL8 PGAM5 DDIT4 NUDT16 PRICKLE3 CDH2 PRDX4 RNF149 CCDC125 STAB1 AOC2 MSR1 MGAM2 ECHDC3 LRRK2 RPL32 MARCHF1 ASPHD2 RPS13 LRP1 GTF2H4 DNAJB1 CPEB2 GPI AIMP1 MACIR TMEM150A CCND3 APEX1 CNPY4 TP53 BOD1L1 RGS18 NRBF2 ARMCX4 RPL23 TOMM7 FCHO2 ERI3 NMD3 MRPS2 PRNP GPR35 RPL15 SCCPDH CLK4 GRB10 THNSL1 TARBP2 CIP2A CHI3L2 IGF2R RAB34 HRH2 PPP1R14B PIEZO1 EPB41L2 IRS2 BLVRA GTF3C3 SCLT1 CHIC2 SLC38A12 CLEC10A TMEM140 TANC2 MAP3K20 GOLGA7B DSC2 TELO2 DUSP1 AFDN BCL2A1 KCTD3 NEK7 DHRS4 TXLNB IFITM2 FOLR2 KBTBD6 EPHB1 CSGALNACT1 PDE8A SGSH SIGLEC11 S100A10 NDUFAB1 ZFP36L2 TMIGD3 RASGEF1B EXO5 KLF5 TMEM176B TMX2 MAFB SLC67A2 SSBP1 DTHD1 ACSL1 TUBB6 CELF2 TCEAL4 SSRP1 ELMO2 E2F3 NRG1 LIPA FNDC10 FLYWCH2 RELL1 HIVEP3 RIPOR2 AZIN1 INSR VCAN LILRB4 GPATCH2 ZC3HAV1 PLCXD1 CALCRL SMYD2 RASSF4 TLR8 GASK1B CDK14 CASP7 HLA-DPB1 ZNF552 PPA1 CD180 CFAP54 TTC27 CLPB CCT4 RFFL CR1L KIAA0825 TKFC CD40 ZNF503 ZBTB46 HDAC11 TAFA2 ATG4C IFT56 PKP2 SNED1 HAL PDK2 RUFY3 ZNF445 LRRN3 RPL27 PARL CD36 BPNT1 P2RX7 CPM MAP7 CSF1R SLC2A6 ATP5MC1 HSP90AB1 ASGR2 VASH1 WWC3 UQCC1 SOCS1 ASPSCR1 RMI2 PAOX EID1 CLEC4E NOPCHAP1 GM2A CSNK1A1L KIT RPS28 ANKUB1 EMP1 SMCO4 ABTB1 ACSL4 SEMA4D NSMF METTL26 PGGHG NHP2 TREM1 MAB21L3 TUT7 CYSLTR2 ABCC11 POFUT1 MGAT5 KLHL2 GPR84 CBR1 IDUA BLTP1 TRPS1 ABHD5 VAMP8 CPED1 DMAC1 METAP2 RP2 NDUFA13 MS4A6A SDC3 CYC1 VEGFB DAGLA NIPSNAP3A TIAM1 ENTPD6 MYCL CDK17 PM20D2 APOL3 TBC1D9 MARCO CAPN2 VPS35L CRIP2 IHO1 FPR3 MAN2A2 FERRY3 NXT1 EIF2B3 TLR4 ARL2 LGALSL REPS2 SLC26A11 MRPS15 ZNF689 TOPORS ANKRD22 ZEB1 PSTPIP2 SPON2 ZNF746 EIF2B1 TUFM BRWD3 ALOX5AP GFI1 RYBP SIPA1L2 CD86 KCNN4 GNA11 ZBED6 MRPS35 BACE1 CACNB4 ARHGEF40 UBXN11 EIF3M SLC37A2 MINDY2 ISOC2 RIN1 LIPN CD163 TRPV5 TOB1 DNAJC2 RPS6KA3 AFMID PDGFA EMILIN2 BMP6 WWC2 MRPS21 NDUFS6 ARL4A IL1R1 NECAB3 PDE3B CCR2 PLXNB2 IL4I1 FOXO3 IQCN SLC11A1 IGFBP4 RPS4X TMED8 SSH2 TMEM65 PRDM15 IFI16 MPZL1 C1R ERLIN1 IL18RAP HLA-DMA ICAM1 TNF ZNF93 TMEM51 RYR1 CLEC4G FUOM TRAT1 FGD4 TIMM50 AIFM3 CYBB FUCA1 PMVK USP10 RPS7 SRC PHF24 COQ5 UAP1L1 SOWAHC PREP DLG4 SNRPB2 SOD1 DDX10 YOD1 SELENBP1 SPIB MRPL45 CD68 CPEB4 ALG8 TMEM164 AP3S2 RANBP1 SPTB FBXO41 MRPL38 KIF27 RPL26 RPS8 BCL11A GLOD4 LCMT2 THBD ACVRL1 SPAG1 PPP1R12B SLA ENG B4GALT1 NIPAL2 PREX1 HYAL1 PRSS36 PBXIP1 MGST1 PPL SLC12A7 ADGRA2 SH3PXD2B RPL3 SAMD4A ZBTB34 NCOA2 LPXN GMCL1 LILRA4 ASB2 SKIC8 ELF1 ANKRD44 TIMCC IRF2BPL PID1 IRF8 VSIR INPP5F CFAP45 AAR2 MAL RIOK2 CLDN23 ECH1 S1PR2 WARS2 CCNG2 UBE2E2 ADGRE5 PFKFB4 CLC POU6F1 EIF3I ZNF487 CHPT1 VNN1 CDC42BPB ARPIN TNFRSF10D PDZD8 EIF2B4 CACNA2D3 MMP19 CREBRF CASP5 NIBAN2 NDUFS7 COX5A BMS1 MRPL14 SRGAP2C UBALD2 DHRS4L2 GAB2 PRMT1 PPM1B RNASE3 ZFYVE16 PNPO TCP11L2 TAB1 ROBO3 CDK18 ITPA NRP1 RABGGTB JADE2 B4GALT5 EIF3E TMEM50B VWF ZBTB9 CD28 HROB ASPH IER5L JMJD8 TMEM14C CD244 PXMP4 HACL2 KY CXCL10 MYO1A CEBPA UCHL3 FOXRED2 PRADC1 B3GNT2 VDAC1 RPL37 TXNRD2 PLAGL2 DCHS1 TADA1 PDCD5 MS4A14 GOSR2 FRAT1 UHRF1 ATP5PD SAAL1 ALOX15B G6PD MSL1 PARP4 MRPL15 CLDN7 MRPS23 DPYSL2 MRPL21 WDR70 HCLS1 RLF PLXNC1 GPR20 RAB20 B3GAT1 ZNF281 JPH4 SETD7 ROPN1L IDE NCR1 FOS APBA2 SLC29A3 LCOR OLFM1 TBC1D4 PCBD1 CAMK1 HIGD2A SMCHD1 EPHA1 DSN1 NDUFB2 SSPN CDK5 HIC2 LPL RNASE2 NAGA GUCY2D CCDC106 DDX1 SHROOM1 VPS45 SRGAP3 C8orf33 PIH1D1 IFI30 FOXC1 MDM2 HINT1 TNS1 TEKT2 NUDT5 CD3D CLEC4D AFF1 ALDH3A2 ST3GAL5 SPNS3 SEZ6L ARHGEF10L TLR2 CLNS1A HLA-DQB1 PARP3 ETHE1 MRPL48 SLC38A7 FBL LAMB2 TSPAN14 NHS LILRB1 ARHGAP6 AGPAT3 DUS1L ZFHX3 RPL5 STAC3 CCDC22 UTF1 MEGF9 DLG5 SHTN1 KCTD15 HADH AVPI1 CCDC12 MLST8 RCC2 CPD TMA16 CELF3 NUMB DNPH1 ATP13A2 BAHCC1 CFLAR MLXIP HECA TBC1D24 UPK3A DGKH MCCC1 TFAP4 SAMM50 G6PC3 SIRAL2 TTYH3 NAMPT MRPL41 SIGLEC1 CYP2S1 TRIM44 CRYBG3 SLC29A2 KLHL21 KCNMB1 SLC46A2 SRGAP2 ACP2 RGS12 LINGO3 MGMT CA12 PLD4 TAGLN2 SIL1 PDPK1 MAPRE3 ADAP2 ZNF33A CD59 RBPMS2 SH3GLB1 CD55 FXYD6 MMP17 NBDY TATDN1 TMEM86A MAN1C1 RAN SLC38A6 VPREB3 COQ8B POLD2 TBKBP1 DPH1 CALM2 ITPRIPL2 PHOSPHO1 USP15 PRSS21 RESF1 TLE1 SRD5A3 FSD1 LIN7A SUSD2 MRPL32 GGT7 NEIL1 OGFRL1 PDE4A RSL1D1 ADGRD1 TTC9 GAS6 MYB ADHFE1 PTPRO WDFY3 SLC9A9 PUS3 CD14 DAB2IP MTCH2 DBNDD1 JUP GLCE DHX57 FPR2 MPDU1 WNT5B TACSTD2 VPS37B AKAP19 TIGD3 CCT8 ARG1 CD46 MTHFD1 RPL37A MPV17 SERGEF TRIM5 MAP3K15 COMT ZPR1 ARMC12 PCSK9 ECHS1 ENO1 RMI1 CNPY2 CYP1B1 FLT3LG SULT1B1 MME RPLP0 FAM234B CCDC127 DAAM2 LRP10 ICAM2 KCTD17 CD52 SLC4A1 NSFL1C MRPL40 DPH3 ASRGL1 PACSIN2 HLA-DRB1 DHRS9 IL1RAP NR2C2AP MANSC1 MS4A7 LHX4 DOCK7 TMPPE RTL5 CRACDL AICDA TMEM273 MRPL37 CXCR2 HSCB PRDM5 SLX9 TPCN1 LTA4H CD48 CEACAM4 RPL29 MRPL57 SERPINB8 FOXN3 PTEN HSPA9 SORL1 MARCHF8 PELI1 EBI3 ACTR5 SPATA1 AKR1B1 VMP1 MOB3C MCRIP2 RPS2 SORBS3 FSTL3 SLC5A9 NCAM1 ZNF579 DNAJB5 SNRPC SEPTIN10 COX7C UPF1 EMC10 KRI1 DRC7 CD177 SLC38A2 RPS6KA5 G0S2 RNH1 HYLS1 ERMARD CTBS SLC25A6 SNRPF SYT2 SLF1 CRIP1 UFSP2 NLN RIN3 CDK4 CABLES2 SH3BP5 GCFC2 RPSA CDPF1 TMEM8B ADAM23 ASPRV1 SRGAP2B ROCK1 CLCN5 SORT1 PLOD3 ZNF684 HPCAL4 NEDD9 MAN1A1 CEP97 NDRG2 IL1R2 AGO2 HBEGF FLVCR1 MRS2 RAB7A SMTNL1 RBMS2 SLCO4A1 IQGAP2 PPFIA4 RPL19 JDP2 SNRPD2 TNS3 MRPL52 RRP7A CDHR5 DIP2B VARS1 SCAP CALHM2 POLR2L EIF2AK2 MMP25 ESD CLEC4C HK2 RPL10A FBP1 SYTL3 A1BG HCST PRDM1 KNSTRN TMEM218 LANCL2 ACAD9 TIAM2 NFIL3 RBM47 MRPL11 PSMC2 RAB33B PRUNE2 SCARB1 NOL10 ARMCX5 NRROS IPMK ST14 MCAT RASGEF1A DYNLL1 COMMD10 TMEM45B PISD PDIA5 NR2F6 DOCK5 SLC2A9 CCNJ HORMAD1 PNPLA4 ATF5 PEMT FGD2 OLA1 RTCB ZNF575 CAMKK2 RAP1A ZFAND4 MGRN1 ACTL6A EIF3L ZNF292 HIPK1 HHAT PRX POP5 TNFSF8 KRT1 CEP19 C1QBP MRM3 AHSP TREML2 ADPRH LGALS2 CD300E KIAA0930 UBXN2B TGFB3 SELENOH NME3 AGPAT5 LDHB PTPMT1 RPL4 NID1 ENPP5 HSD17B10 KYNU THOC6 SLC9A8 ERCC2 ANKLE1 YIPF4 MKNK1 SDAD1 MFN2 NFKBID KMT2C GRAMD1C ENTPD2 CSGALNACT2 PNOC MFSD2A KCNJ2 TLR7 NUDT13 NOP53 SFXN4 RHBDD3 GLMP ATP5PO GNAO1 ABCA1 EIF2A FKBP4 PRKDC HIC1 USP5 FNIP1 CHD7 C3orf62 DAPK2 MRPL19 TIMM44 EPHX1 SEH1L EXD2 CDK19 HYCC2 PABPC4 STK32C GRPEL1 ZNF629 CASTOR2 SLC38A9 PLCB3 AHR CCDC50 AHNAK ADISSP NDUFS5 C2 PALB2 RPS24 ENHO FSTL1 COG2 ZNF385A XPO6 HMGN3 FOXP1 LACC1 ITPKC IGFBP3 GTF2H3 BRIX1 RPF2 ASGR1 MYO7A INKA2 CTSO ALG5 HLA-DRA C1orf116 PNKD RNF26 FAAH ZNF354A NR4A1 CD99L2 CLYBL MDH1 DDX47 LPAR1 MPHOSPH10 GCA ENTPD1 NEURL1 ZNF117 PNMT LPAR6 DUSP5 GAPDH SLC8A1 SLC35E4 KLF7 BAZ2B MXD1 OCEL1 SLC27A1 TRPV4 MFSD2B NDUFS4 TIGD5 AKAP13 HBA2 ADGRE1 H3C10 PARP8 MYDGF BOD1 TMX4 MCCC2 TSLIG3A ALS2CL TUFT1 C2orf81 CCDC9B MSRB3 COA4 CNDP2 MRAS NACA PCK2 LFNG ANKRD34B RPP30 ERAL1 B4GALT4 RPS5 CHKA UBN2 LRMDA SRGAP1 DENND6B PELI3 CHEK2 ZW10 PSMG2 PIGL LARS1 RAPGEF2 HIPK3 PLA2G7 CUX2 ARHGAP19 SOCS3 SPAG9 HIPK2 SH3BP4 COL9A2 CTSH CEP85 HLA-DRB5 ARHGAP26 TMEM150B CD33 NET1 CRAMP1 ZNF16 RITA1 SUSD4 ZBTB16 NDUFA9 KBTBD7 ZMPSTE24 PRRG4 VWA5A HLA-DPA1 ADAT3 ABCB7 SPAST SNAPC2 CACNA2D4 TRUB2 ANKS1A CEBPD UTP14A MED13L CCDC186 RPL31 PFKFB2 FKBP2 ZNF358 SRM SNX33 EFNB1 TBC1D12 SESN1 SNRK DOLK SMAP2 RSBN1 SLC7A8 SMPD3 GSPT2 LONP2 CDKAL1 PARD6B NEFH H1-10 LAGE3 SH2D4A VAC14 RSBN1L TMEM92 EPHB3 DENND3 FRMD8 EIF4EBP1 FBN2 BAZ1A SRGN ALG1 AGA HLA-DMB AKR1A1 NHSL3 NAF1 CCDC88A FHIP2A PTPRC BEND2 NDUFS8 TMEM272 PRPF19 SLC1A3 LGALS1 TBC1D14 TRMT2A GLCCI1 CES4A CARD9 TRIM7 GABBR1 CDC123 TMEM160 KAT6A CPPED1 VAV2 TET2 HLA-DQA1 SLITRK4 PTGER4 GLI1 SMDT1 C10orf105 DST SKA2 RPS21 LYPD2 TMCO4 METTL4 LYRM4 KDM4B PPIH CLEC11A RACK1 ODAD3 FBXL16 PCNX2 ADGRG1 IQGAP1 POLR2I CAVIN2 FGD6 CUL1 KIAA0319L KLRD1 ACAT1 MCUB FCER1A TPPP3 SPRYD4 TGFBI NENF TRIM56 ATP5MC3 APC LRRFIP1 CST3 NIT2 NDUFA8 SPATA6 NEO1 BICDL1 ULK2 MRM1 SLC27A5 GTPBP3 POLR1C TMEM138 TOMM6 RPS25 TRIM22 PRKCZ ATRN TOMM22 PSMB6 PCTP CXCR4 GPBAR1 RPL11 ITM2B AGAP3 GFOD1 EPAS1 NPM1 SRD5A1 KLF11 FH SVIL HOMER3 CD74 NUDT9 NTMT1 PPIL3 USP46 MCL1 SPAG7 PXYLP1 AK2 SAT2 SAMD1 TMEM252 P2RX4 MED25 STK17B SLC39A11 NFKBIE FUCA2 IKBKE HMGB2 DRC9 SERPINB6 NAAA RALB RPL22L1 FLT1 CABIN1 NDUFB9 ATXN7 PNRC1 TP53INP1 FAM221A PLAAT3 HDHD2 PPP4R1 ADO TENM1 RPL24 EEF1AKMT1 DCANP1 TMEM205 ERN1 DENND2B KIFC2 NUP58 IDS HEATR5A MAPK1 TMEM64 LONP1 TEK TEX264 MTMR11 MRPL27 KLHL8 PTGFRN SMPDL3B GADD45A FHDC1 RPP25 SCAMP3 IL18R1 TCTN3 CDC42EP1 BNC2 KIAA0513 SCIMP ZDHHC1 SNRPA DNAJC19 ENKUR AVIL ADORA3 KIF23 LY86 LMF1 CHUK RPL23A TMEM176A RPS15A HECW2 HMOX1

Column: mmc3.xlsx-Night-Relapse_versus_Remission_at_night
Caption: significantly up- and down-regulated in Relapse, respectively (Figures 4A and 4B; Tables S2 and **S4**)  Table S4. DEGs between Remission and Relapse at night and day, respectively, related to Figure 4
Genes (1268): CXCR4 ANXA2 RTCB DAAM2 IFIT5 SCARB1 TTYH2 ST14 APOL3 ARHGEF40 SHTN1 RPS17 GADD45A RGS18 BRWD3 CNTRL APOBEC3A SRGN RPS18 UBN2 IFNGR1 EIF2AK2 CD99L2 PSMC2 NRG1 GALNT6 GPBAR1 COMMD1 PTMA NCOA7 ZNF496 H2AC6 ERN1 BOD1L1 ANKS1A HRH2 FOXO3 PRICKLE3 GPR35 DHX57 PGAM2 TUBA4A FHIP2A CDK19 PRNP CFAP54 SLC38A1 ARHGEF10L RPL39 ITM2B UFC1 TLR7 COMT TENM1 MYLIP PRKCE RPS6 SHISA5 CD36 KNSTRN VSTM1 PARP4 SLC25A6 CLEC4D GIMAP4 RPLP0 MAML2 ERGIC1 RTRAF DIP2B OAF ZNF552 KRT10 DUSP2 KAT6A MTARC1 KCNMB1 AOC3 OLIG1 RPS14 CR1 SSH2 REPS2 DLG4 NDUFS4 PRDM5 PTGFRN CD300E VPS13B GUCY2D AIM2 SLC22A15 DPYSL2 EIF5A NDUFA8 ILF2 EXOC3L1 TGFBI IFT56 SYTL3 DUSP5 CEP15 GRB10 EIF4EBP1 PRSS36 SAMD1 ARMC12 CD46 CDH2 PRMT1 HCFC1R1 EPG5 GNA13 DDX60L PAN3 SPNS1 TRPV4 SP110 RPL5 ADAM17 ALDH2 RPL22 SLITRK4 SOCS1 CYSLTR2 SPATA13 RIPOR2 PLSCR1 LAMP2 ARPIN PNPT1 OAS2 MGST3 HECW2 NFIL3 UQCRQ GLUL SLC18B1 TMTC2 VPS37B SULT1B1 ZNF486 PSMB6 FAM20C NEDD9 VSIR SNX27 SAP30 FNIP1 KIF27 ZNF746 TPT1 TCEAL4 DCP2 DLX4 SRGAP2 PCSK9 ELF1 CD14 MPP7 SVIL ATP5MC1 PELI1 KMT2D PARP12 TOMM6 IFIT3 CXCR6 MRPS23 ATPAF2 OLA1 TXLNB GIMAP2 CRCP COA4 KLHL2 COMMD9 ASRGL1 CDC42EP1 HMGB2 TDRD6 RAPGEF2 ATXN7 STK32B PHF3 DSN1 TRIM25 KLHDC8B RPH3A CEMIP2 LRP1 SERPINB2 HROB TOMM22 GLI1 KLHL8 OLFM1 IFIT1 H2BC21 ZBTB16 HMGN3 RPP25 EXO5 CHST11 HERC5 NME3 JADE2 EIF2A TDRD7 ZC3HAV1 LY86 KBTBD7 RELL1 PPP4R1 CLMN ITPRIP NDUFA9 ATP5MC3 DISP2 MAN2A2 PXYLP1 SORT1 RNF217 ARID1A OSBPL6 DHRS4 XPC OLAH OSBPL2 KRT72 TBXA2R PER1 MYCL RASSF4 TRPV5 RIN3 IL1RAP ZNF230 RPS6KA4 GPR107 PHC2 OASL LPP P2RX4 INSR DRC9 KPNB1 SH2D4A CREBRF NUDT2 HSD17B10 ATG9A DCUN1D1 ALDH1A1 HK2 SLC2A6 CEBPD SLC31A2 WWC3 GOLGB1 RPS29 IFI16 SCIMP ACSL3 ADGRE5 E2F3 HES4 FLT1 LRRN1 MRPS33 TMEM176A PPP2R5A SYNE2 ADSL FLT3 SH3GLB1 RNH1 NIPSNAP3A LIX1L SLC8A1 GAB1 KLLN RIGI INKA2 CD53 SMPD3 PEAK3 PRDX1 RESF1 ALOX15B SLC35E3 SEMA3B NAMPT PHTF1 EBI3 FGD6 MXD1 DUSP3 EID1 POU2F2 AKR1A1 RSPH9 ENG CD101 CLC ZNF117 LPAR2 FGFR2 ADORA3 OSGIN2 HLA-DPB1 SKIC8 TCP11L2 CCDC186 CD93 S1PR2 LGALS2 AZIN1 CYP4F3 KDM4B TNNT1 ESD IQGAP1 PTEN LCOR MGST1 DAGLA MED13 TMIGD3 MRPL37 HLA-DQB1 ALKBH4 COL9A2 RAB44 SLC29A1 PLAAT3 USP10 FAM53C ACSL4 IRF2BPL TAFA2 SYNJ2 CARD9 CALHM2 ITPRIPL2 PTRHD1 EXOC6 EPAS1 UNC93B1 NACA COX6C MAP3K20 PELI3 B3GNT2 DHTKD1 KIAA0513 TLR2 BLVRA MBOAT4 DUSP1 HAUS4 CPEB2 MRPL27 HERC6 CSGALNACT2 STAB1 PLXNC1 PPP3R1 KIR2DL4 CAMKK2 CD163 DHRS9 PCMTD1 SMAP2 GFOD1 RNF122 B3GALT2 MEGF9 NHSL3 KIR3DL1 LMOD1 SNX33 ZMYND8 CD177 ANKRD22 ADAR ZNF354A PPIL3 ALOX15 KHK CCT8 SLF1 P2RY2 REM2 CLCN4 LPGAT1 LIPN PARP8 SPAG1 P3H2 SHROOM1 GABARAPL1 LGALS1 DUSP7 PACSIN2 RPL35 INSC TNFAIP3 CEACAM1 EIF3L HORMAD1 DHX58 SPATA6 SETMAR SNRPD2 CHD7 ZNF684 CEP295 FSTL3 HNMT PAX8 IGF2R RNF175 NFKBIA COPRS SLC37A2 MS4A6A TLR8 BRCA2 TBC1D1 MFN2 COL7A1 ASB13 KDM5B MRPL57 HCST S100A10 TAB1 PRRG4 ADAP2 TMEM147 ATP5ME DPEP3 DGLUCY CABLES2 METAP2 UBE2E2 NDUFAB1 CACNB4 RPL19 KIR2DL3 C2CD5 NRBF2 CD86 CREBBP AGRN ZNF682 CRISPLD2 H3C6 FCHO2 MDM2 MTMR3 KIR2DS4 NSMF PLD3 CYREN RPL8 RNASE6 FPR2 EIF3E GASK1B CLEC4E OSTC RAB34 ATF5 FAR2 BMX CSRP1 PEA15 NDC80 ZDHHC1 INHBB SPRY1 ABHD5 RAB7A RNF145 NSUN7 MSL1 SPAG9 GLCCI1 PID1 PLAC9 RPS3 KLF9 IL13RA1 SRBD1 NIPBL MGRN1 NCOA2 SLC46A2 EGLN1 SHISA4 PNMT NUMB MGAM2 ZNF586 STS BRCA1 APMAP CPD IDI1 GPR84 MAP3K5 P2RY8 TSPAN2 IL18RAP MAP3K2 PARP9 AGAP3 ZNF506 SAMD9 CCNG2 BICRAL RALGAPA2 UBXN11 BAZ2B BAZ1A BTN2A1 UBN1 LPIN2 MANSC1 INPP5D ZNF385A TOMM7 GCA TMEM14C SRGAP1 SLC43A3 HLA-DPA1 TRAFD1 RPL34 MOB3C SCAP PRUNE2 IFIH1 ACVR1B CD33 CPVL CCDC17 PRKDC RUBCN ITPKC RPS13 SLC27A1 MRPL38 AQP9 ECHS1 MS4A7 NUDT5 ERH PARD6B MAB21L3 SERPINB6 CELF3 ARHGAP22 SNRPB2 ENTPD6 LIPA RPL7A CPAMD8 DAB2IP FOXC1 TRIM6 MMP25 PHF24 CARD8 HBD ERV3-1 RPL24 HMGA1 MGAM KIAA0825 CRTAP TSPAN14 IRS2 ZNF445 NLN GMIP TMEM176B MRPL45 TPST1 WDFY3 MYEOV IFIT2 ALOX5AP PTPRO MYDGF RYBP NSFL1C NDUFA13 SIRPB2 AK2 IL1R1 ECHDC3 CLNS1A CATSPER1 FRMD8 MYH9 NEK7 S100P ATG16L2 KCTD15 MARCHF7 ABCC11 ZNF737 CDK17 CHUK ENHO TIMM13 NDUFB2 COQ8B TXNIP IKBIP MYB CHN2 MRPL32 SPAG7 FKBP5 TREM1 EXTL3 CEACAM4 SLC5A9 RPS24 APBB2 SRGAP2C HLA-DMB TMEM140 CD59 ARK2N RB1CC1 TMEM205 SRGAP3 LTA4H C1QC SIRT5 STK32C WIPF2 ZBP1 RNF144B HLA-C SPON2 FOS TAF8 ATP11B ST3GAL5 EIF3H SH3BP5 STAT3 RPS2 SORL1 HLA-DRB1 ACOX1 FBL MTCH2 DYNLL1 TCIRG1 SAMD9L B4GALT5 SNRK CAMK1 ARG1 VMP1 ASGR1 MAPKAPK2 KIAA1958 DOCK5 DTX3L RPL11 ARL4A RPS6KA1 MLXIP TLR4 ZNF608 TPPP3 THG1L MRAS STK17B TP53INP2 CCR2 EIF3F LPAR1 FHIP1B TMEM123 APH1B HOMER3 OGFRL1 KCTD17 B4GALT1 CYBRD1 KCNC3 CCNJL FBN2 TLE1 HYCC2 TRIM56 TMX4 SNN FZD1 PRMT5 PHACTR1 ACSL1 C1QB RIMKLB SLC1A3 DOCK4 TRIB1 RSBN1L RPS21 RSBN1 AP5B1 RNASEL MBNL1 ZMPSTE24 CDK14 ATP5PO RLN3 RPL26 FCGR2C MRPL54 FN3KRP ZNF33A RPL23 NABP1 TNFRSF10B ARID5A SLC38A2 MME FXYD6 CSGALNACT1 SLC12A7 ARMH2 FOLR2 FUCA2 ROCK1 CD1C TMEM91 RALB FRY TNFSF8 PLA2G7 TNPO3 EXOC8 CD300LD PCTP NDUFA3 SP100 NDRG2 GRHPR MPZL1 MLST8 SARAF SLC40A1 DAPK2 CYBB SNRPD1 POLR2A MGAT5 CCDC50 LILRB1 CYC1 IRAK3 SMCO4 SLC36A1 NSA2 ASGR2 RPS6KA5 CHD2 COLQ PHPT1 RPL3 CTSH CASP10 SNTB2 PCNX1 ZNF107 LTB4R TTN ADAM15 RCN3 RSAD2 WDR70 PTGDR2 CIP2A SLC2A9 CDC42SE1 MYBPC3 NDUFA12 SMTNL1 TOR1B OGA MTMR6 TRIM5 ITPK1 ADCY4 HIPK2 ABCA1 ABTB1 HINT1 TOB1 MT2A SIPA1L2 PLXNB2 LOXHD1 TMEM150A STX8 SPATS2L MEGF6 SUMO3 AGTRAP TNRC6B SLC26A8 TUFT1 TMED8 FRAT1 LRMDA COX16 CMTR1 RSL1D1 NAV1 BEST1 METTL4 RPS15A CCDC9B TBC1D14 PGGHG MED13L NOPCHAP1 CYFIP1 SAT2 GOLM1 TNF ARSA RPS5 MX2 GAPDH TSPAN4 TAP1 DGKH ZNF703 LINGO3 C10orf105 LSM6 POLR2L HLA-DRA CLEC4G MTMR11 CTBS FSD1 KCNK13 SPNS3 IFI44L PFKFB2 HLA-DMA UPP1 ATOH8 CLEC11A PRKCZ MFSD2A SH3RF3 IL1B PGCKA1 JDP2 TREML2 TUT7 POLE4 MACIR RNASE3 KLHL21 DOCK8 TM6SF1 NFAT5 SLC9A8 OAS3 UQCRH STXBP5 RPL37A HLA-DQA2 LPXN GAS6 ECHDC1 CFLAR ADGRD1 USP15 SRGAP2B LGALSL NRROS OAS1 YIF1A RPS8 CD55 FOXP1 BTN3A1 EEF1B2 TTC21A EPHB3 CALM2 STARD7 CFAP45 CSAD KRT73 SLC11A1 G6PD GRAMD1C EPCAM IL18R1 NBN SLC35E2B ZCCHC2 HIGD2A PARP10 CD300C NTNG2 CDK5R1 CDKL5 TAGLN2 IVD LRWD1 PRSS33 SRM MAP1LC3B RGL3 PLBD2 SEMA4D TMEM150B ABI1 ETHE1 ELMO2 RNASE2 DDIT4 DDO AKIRIN2 NT5C2 UBALD2 AOC2 ZYG11B LHX4 ARMCX1 SLCO4A1 TMCC3 MDH1 ZNF69 NDUFB9 SAMSN1 CD180 HELZ2 CRIP1 MED12 PLD4 NUP58 PPP1R12B CELF2 USP6NL CHKA DGKD SLC7A8 AICDA IRF7 NUDT16 ADPRH EMC10 TP53INP1 SELPLG CNEP1R1 SCRG1 MRPL48 KLF6 SRD5A1 ACAT1 CLASP1 SOFU1 MS4A14 TIAM1 EPB41L3 RNF213 RPL6 PEPD LILRB4 MLX TPCN1 KLF11 RPL31 DPP7 XRN1 HDHD5 TSC22D3 PLA2G15 EVI2B CAMKK1 HECA SLA KMT2C PEMT ZNF646 RICTOR APRT FGD4 GTPBP2 PLXND1 SRPK2 ATP5F1C ADGRE1 VCAN ICAM1 CEP97 PRDM1 LY6E TBC1D9 RNF149 RSF1 ADISSP RP2 SIGLEC8 UQCRB AP1S2 IQCN TMEM43 VENTX CDK11A ADGRA2 ZNF93 CCND3 FCGR2B VNN1 CENPB IQSEC2 DENND3 SIPA1L1 H1-10 SLFN5 G6PC3 ABCG1 ANKRD28 ADAMTS5 PDE3B KIAA0319L RLF FLCN CACNA2D3 COX5A SESN1 RPS6KA3 CMPK2 PREX1 ATP5PD CFAP92 KLF7 LONP2 NCK2 UCHL3 ZEB1 WDFY4 CD4 SOD1 COL8A2 FCER1A EP300 SP140 LYZ MRPS7 LRRK2 IFI44 SELENOW TRIM22 DBN1 ERLIN1 PPM1B AFF1 MCL1 FZD2 PPP1R14B SEC61A2 LRP10 ABCA7 RPL4 LSM3 CD52 CLEC4C RPL35A RPS23 CLK4 EIF3M RTN1 CSF2RA CD1A CDK18 KCNJ2 FMR1 SERPINB8 PDK3 RPL29 CD48 PKN2 CHIC2 DNAJB5 PNMA6A ISG15 DDX60 DBI ADAM19 SIRAL2 BCAT1 MAP3K3 PRKD2 NME2 CCDC125 SPATA20 GIMAP8 SSBP1 TMEM144 CEBPA CES1 ADA2 MX1 ZNFX1 SKAP2 CYTIP CABIN1 MRPS15 SPTLC2 NIN SLC66A3 PISD TLE4 ENTPD1 MRPL47 TMEM252 NDUFB7 TMEM64 THBD GSTP1 BLTP1 JAM3 KCNMB4 TFAP2A PLK2 FAM107A DNAJB1 ECI1 CPEB4 TBKBP1 HIPK1 CCNA1 S1PR3 UPF1 NIBAN2 RRAS CCDC71L B4GALT4 EIF3I SASH1 ZNF90 PFKFB4 NAGA RPL37 SPATA32 APEX1 BTF3 ASPH UBXN2B EIF3G RPL15 ABCB7 GPR160 COXFA4 SMCHD1 KIT COX7C CHCHD10 XAF1 KCNE1 HSPE1 SCLT1 ADO NFKBIE RASGEF1A CRAMP1 OLIG2 TGFBR2 CD244 KLF4 USP18 BICDL2 ZNF253 ANKRD13A DCANP1 RTP4 GAB2 OTOF IFI27 KYNU IL1R2 SH3BP4 NAGPA LPL ZNF358 ARHGAP26 AKAP13 TMLHE VAMP8 NDUFB5 RACK1 ST3GAL1 APC CD300LB GBGT1 RPL27 CLEC10A CIROZ LFNG C3orf62 CHST15 FOXN2 TRAPPC2L RFPL4A RPL10 MKNK1 KCTD3 SH3PXD2B ARHGAP19 ZNF281 MCEMP1 HCLS1 YOD1 GIMAP7 PTPMT1 PRDM8 TEX2 IL17RA PSTPIP2 SERPINB10 DICER1 EEF1A1 PLD2 SMIM3 RUSC2 BAIAP3 NT5C3A SERINC1 CYP2S1 IER5L TMEM164 MEF2A RAB36 GPSM2 TRANK1 MPDU1 SPTSSA LAMP3 USF3 NF1 XPO6 ASPRV1 NDUFS5 NLRP6 HLA-DQB2 EIF4G3 VPS45 HAL
